Paper: PMC6365197
Source: Rummagene, which extracts columns of genes from supplementary tables. Genes are given as human symbols even where the study used another organism, and not in the table's order.

Column: NIHMS1505443-supplement-Supplemental_Tables.docx-0-GIST430_ex11; NIHMS1505443-supplement-Supplemental_Tables.docx-0-GIST-T1; NIHMS1505443-supplement-Supplemental_Tables.docx-0-MaMel
Caption: KIT-mutant cell lines: two GIST and one melanoma (GIST430 [exon 11], GIST-T137, and MaMel) (**Supplemental Table 1**)
Genes (93): ABL1, ABL2, ALK, AXL, BLK, BMX, BTK, CSF1R, CSK, DDR1, DDR2, EGFR, EPHA1, EPHA2, EPHA3, EPHA4, EPHA5, EPHA6, EPHA7, EPHA8, EPHB1, EPHB2, EPHB3, EPHB4, EPHB6, ERBB2, ERBB3, ERBB4, FER, FES, FGFR1, FGFR2, FGFR3, FGFR4, FGR, FLT1, FLT3, FLT4, FRK, FYN, HCK, IGF1R, INSR, ITK, JAK1, JAK2, JAK3, KDR, KIT, KRAS, LCK, LMTK1, LMTK2, LMTK3, LTK, LYN, MATK, MERTK, MET, MST1R, MUSK, NRAS, NTRK1, NTRK2, NTRK3, PDGFRA, PDGFRB, PTK2, PTK2B, PTK6, PTK7, RET, ROR1, ROR2, ROS1, RYK, SRC, SRMS, STYK1, SYK, TEC, TEK, TIE1, TNK1, TNK2, TP53RK, TWF1, TWF2, TXK, TYK2, TYRO3, YES1, ZAP70
